Gene lists read by software from the paper's tables and supplementary files (Rummagene). Names were converted to human gene symbols, whatever the organism studied; row order is not kept.

Genes (44): PPIL2, RAB32, SH3BP5, RBM14, SH3GLB1, KANK2, NEU1, ATP5MC3, B4GALT7, RNF11, SNAPC3, KLHL42, AIFM1, SPATS2L, PTPRF, SBF1, IMPA2, MRTO4, PLOD1, YBX1, SPARC, AK2, RCN2, APOC3, PPP1CC, MRM3, UBE2R2, CD46, PLAAT3, KDM3A, SRSF2, MYO10, JPT1, AFF4, PMM1, IER5, TPD52, MTHFS, CISD3, FHL2, MCFD2, SEPTIN6, RELA, UBB
Column: gi-2017-15-3-98.nxml--Target_gene
Caption: for the miR-21-3p were analyzed by Targetscan program, which mainly appeared in species-specific genes (**Table 1**)  Target genes and their binding site for the miR-21-3p examined by Targetscan and minimum free energy (MFE) valueFHL2B4GALT7KANK2MYO10PPP1CCSH3GLB1SPATS2LPMM1SNAPC3AFF4RNF11RNMTL1NEU1IER5MRTO4RBM14PTPRFSH3BP5HN1MAT2MTHFSST20MTHFSUBBAIFM1SRSF2AK2KLHL42MCFD2RELAUBE2R2CD46PLA2G16SEPT6APOC3ATP5G3RCN2PPIL2RAB32SBF1TPD52IMPA2SPARCYBX1PLOD1KDM3ACISD3

Paper: PMC5637345
